Paper: PMC8583856
Gene lists read by software from the paper's tables and supplementary files (Rummagene). Names were converted to human gene symbols, whatever the organism studied; row order is not kept.

Column: IDRD_28_1995078.nxml--Formulation_code
Caption: formulations with three center points (same composition) were prepared and evaluated as depicted in **Table 2**  Formulation composition with their results used for optimizationAF1F2F3F4F5F6F7F8F9F10F11F12*F13*F14*F15
Genes (10): F8, F12, F5, F3, F2, F10, F9, ATP5PF, F11, F7
